Paper: PMC3143154
Gene lists read by software from the paper's tables and supplementary files (Rummagene). Names were converted to human gene symbols, whatever the organism studied; row order is not kept.

Column: pone.0022606.s009.xls-318_genes_and_their_peaks_with-Symbol
Caption: **Table S5**  (XLS)  Click here for additional data file
Genes (304): LIPC CNTN4 TP63 LMX1A FAM9B CRACR2A STARD13 GAB2 RIMS1 KCNIP4 ANKS1B NFIA BNC2 KREMEN1 SCHIP1 ATP1A4 HYDIN SARNP CACNA1C SFXN1 SLAMF7 SLC24A3 ODF1 SRGAP2 GRID1 LRRC4 LRMDA LONP2 TRPM3 KCND2 ASXL3 TRPC4 ARHGEF7 PTPRM SOX5 THBS1 SLC22A6 UNC5D TMEM74 NELL1 DST FSIP1 MAML2 TBX5 FOXN3 DMBX1 MSRA ZNRF3 FANK1 LRRC17 TRHDE KIAA1217 GPR161 KIZ SLC26A11 ADGRD1 RBMS3 CDC14A EPAS1 FAM91A1 ZNF804A SCFD1 DMRT2 PIP5K1B HTR1A DTX3 KCNH7 PPP1R17 DPP6 MAGI2 SGMS1 PTPDC1 PPP2R2B PKIB DENND10 IL15 MGAT5 IL12RB2 FGF1 FOXP2 BDNF CARMIL2 RERE SEC22B HIVEP3 LRFN2 DIPK2B CA10 RASGEF1B BAALC NECTIN1 RASEF NRXN3 RGS1 NKX2-3 METTL15 TMEM144 PLEKHA6 GNAO1 RNF144A TRERF1 MAGEC3 CREB5 RELN ACTL8 SH3PXD2A DAB2IP ERC2 ARHGEF26 HTR4 TBX18 SPTBN1 GPRIN3 UGT2B4 DIAPH2 KIF6 ELL2 PRRX1 PADI1 HOOK3 RASSF3 DOCK1 C1orf56 DGKG PTP4A1 CUZD1 FBXL7 BICDL1 GABRB3 FBXW12 FBXL13 FBN1 CNTNAP5 CSGALNACT1 SLC40A1 PTPN1 UBR4 CACNB2 SIPA1L2 LSAMP LDLRAD3 TNIK ABCB5 ANGPTL1 SYNE1 PAPPA2 SUSD4 ADAM28 TOM1L2 FRY AQP2 FRMD3 SCN9A BCAR3 LAMB1 AHI1 CRH TLE3 PALLD TNS4 DPT NHS MVB12B PPP6R3 OGN THSD4 CADPS DNAJA4 SLC8A1 FGF7 AGTR2 CDH12 GLI3 GABRQ ATXN1 LDHAL6A KIF9 CSMD1 IL1RAPL1 LRIG2 ZNF521 GARNL3 PHKB PIK3C2A FGF12 SETBP1 PTGER3 SYNE3 PLXNA2 STAU2 GAP43 SPAG17 KDM6A SOX6 SH3D19 ZNF638 LIN7A GLIS1 MCF2 DSCAML1 UBE3B MSRB3 PTPRD DLGAP1 FBXL17 CYP21A2 SPATA18 UST SHROOM2 ETV6 COL12A1 CLDN1 EDIL3 SSBP1 SLC35F3 FIGN ERC1 SNRPE SPTLC2 ASTN2 ARHGAP26 SCIN LRRC4C TBCA GPC3 NRP1 ANK3 SALL1 GULP1 ADAMTS9 TAFA1 CADM2 ENOX2 DIP2B NRXN1 PTGS2 CPA6 TJP2 TNFSF11 DPYS NRP2 WNT10A RAD51B ESRRG NMD3 PACS1 EMILIN3 LMO3 RFX4 ARHGAP21 LMOD3 PROX1 SLC25A4 PRKN MYO1D EBF3 NCKAP5 FCRL4 CSTF2 KIRREL1 CALB1 ROBO2 CMYA5 RNF157 BAGE C1orf21 MEIS2 STK35 PTGFR TMEM125 DCAF4L2 SUFU KCNJ12 ST6GALNAC5 COG2 SRPX2 KCNK3 CDH8 CAMTA1 GALNT15 PCSK2 TIMP3 CASZ1 ARHGAP15 AVPR1A RGS18 NDUFA5 COX10 SGPP2 PDE4DIP GYPC ABI3BP PARD3B GPR156 BBS9 SLC5A7 ATP9A GPR87 MYOCD TLN2 CMTM8 GIMAP8 GPR143 TNS1

Column: pone.0022606.s010.xls-318_genes_and_their_peaks_with-Symbol
Caption: **Table S6**  (XLS)  Click here for additional data file
Genes (173): ATP9A ANGPTL1 DLGAP1 RERE PLXNA2 MSRA FGF1 ESRRG PTP4A1 RGS18 CDH12 CSTF2 SCFD1 SCN9A ENOX2 STARD13 SOX6 SPAG17 DMRT2 BAALC EMILIN3 SSBP1 CACNA1C FBXL13 LRRC4 UGT2B4 AQP2 ZNF521 LRMDA PDE4DIP PIK3C2A TRHDE TNFSF11 LDLRAD3 DIAPH2 PALLD NRXN3 NRXN1 SLC40A1 LMOD3 WNT10A ARHGAP26 EBF3 MYOCD NECTIN1 PTGER3 PTPRD LONP2 EPAS1 TBX5 NELL1 THSD4 ARHGAP21 ZNF638 ADAM28 MGAT5 FIGN LRFN2 CNTN4 ABCB5 GLI3 RASGEF1B PAPPA2 NRP1 CMTM8 ATP1A4 GAB2 ABI3BP ZNF804A GULP1 GYPC RGS1 SYNE1 SGPP2 DIPK2B GALNT15 PPP2R2B KIAA1217 IL12RB2 KIZ IL15 UST SLC8A1 MCF2 GPR156 RNF157 PPP6R3 KCNK3 PTPN1 SLC35F3 IL1RAPL1 CASZ1 FSIP1 ATXN1 EDIL3 FGF7 SRPX2 AVPR1A PTGFR CLDN1 CDC14A TIMP3 KCNIP4 ANK3 KCNH7 PARD3B PROX1 NHS SPTBN1 KCND2 SPTLC2 ROBO2 ST6GALNAC5 NDUFA5 MSRB3 HOOK3 SALL1 CMYA5 CA10 LSAMP C1orf21 SH3PXD2A ODF1 CADPS BICDL1 TLN2 PPP1R17 GPR161 TOM1L2 SLC22A6 FBXL7 TJP2 BAGE CREB5 ANKS1B TMEM144 SETBP1 GPR87 NKX2-3 NCKAP5 PRKN SARNP DCAF4L2 DNAJA4 CADM2 SLC5A7 COL12A1 GPRIN3 FAM91A1 FOXP2 COG2 DPP6 TRPC4 SLC25A4 KIF9 DTX3 ARHGEF26 FRMD3 MAGI2 BDNF NMD3 GPR143 ASTN2 BCAR3 ZNRF3 CUZD1 PIP5K1B KREMEN1 PLEKHA6 METTL15 TP63 GAP43 SFXN1

Column: pone.0022606.s006.xls-Suppl_TableS2_TGFb-peaks_correc-Gene_Symbol
Caption: **Table S2**  (XLS)  Click here for additional data file
Genes (2425): SEC22B MVB12B CCDC191 CUZD1 INTS9 GLCE ELAPOR1 FBP1 INTS7 CKAP2L CAPN13 GAB3 EMILIN3 SP100 SLC31A2 IL10RA CD59 DHX9 OGDHL FSHB PRKG1 BHLHE23 ZNF624 ZNF717 PLCB1 HNF4G RYK ABCA4 ARHGAP42 DYM KLF6 ASXL3 PLCXD3 ASIC2 DUSP1 RASEF DCHS1 FAM13C DAB2IP ALS2 NHS LARGE1 FANK1 WSCD2 CALB1 EVA1A LEPR EPB41L4B SEMA5B SUGCT COL23A1 ADTRP KIAA1217 CDK8 NEBL ADRB2 DDAH1 CLEC16A G3BP2 TWSG1 AP2M1 NCK1 FRMD3 PTPRG SATB2 ZAR1 FIGLA PACS1 PPP4R4 ATP2B1 LONRF3 GCN1 COP1 VWC2L CCDC190 OLIG2 FGF7 KRT75 ZBTB20 ZNF385D CRYBG3 DUSP22 SGCZ NAA11 TTBK2 ZNF597 CFAP95 RETREG1 LRRC4C IRX3 CRISP3 ENSA CORIN POTEA SERPINA7 CD96 MYOCD GKAP1 MMAA GPRIN3 KDR CTNNBL1 TM4SF18 SIM1 AMN1 PKDCC OPRK1 LHX8 RAP1GAP2 LDAH PRKCA TRAF3IP3 SUMF1 HMGB4 CYSLTR1 ZNF609 KCNJ16 HPSE2 BTBD8 IL37 TIMP3 ANKRD44 ZCCHC7 GDAP1 LMO3 SANBR C11orf42 CCSER2 RAB6A TBC1D14 EIF3J PPP1CA SLC29A1 PLP1 REEP3 STPG2 ZNF300 TNNI3K FAM163A LEUTX POFUT3 KL TIMD4 CCN4 CRY1 ELAVL2 RND3 ENTREP3 PTPRZ1 DST EXPH5 TRPM3 KIF2B TEX36 SIK3 GPATCH8 FOXD2 DAAM1 FBXW11 EBF3 MYO6 GLRA1 PCSK1 SMAD1 TMEM131L DDX59 BMP10 RMDN2 ARHGAP40 TOLLIP DUSP14 MSRB3 SYNPO PLEKHM3 PAQR3 UGT2B4 ZBTB8A PDGFD PEBP4 STX16 ECT2L PON1 NRP1 RASAL2 NKX2-3 CLASP1 NTF3 SLC22A9 RS1 CCDC28A KIAA0825 STK33 ADORA3 MAP2K3 VWDE PICALM DIS3L2 ACER3 CAPZA3 TRPS1 KRCC1 CDC14A LRRTM4 DLC1 SRGAP1 VEPH1 FAT1 CSNK1G3 ANKRD42 RGL1 LRATD1 CMC1 ZNF362 SH3PXD2B CXCL2 MSI2 ZBTB33 PYGB GRIN3A ENTHD1 CUBN GORAB TRIQK PRKAA2 VDAC1 SHANK2 TYR METTL15 CTNND2 STAU2 NDNF ST7 SALL4 KCNT2 VWC2 GPD2 MED14 GJA5 FANCC FAM219A DYNLRB2 PTGER3 KLHL20 UCK2 RC3H1 MPC2 H2BW2 SUSD4 AGTR1 BPNT2 GALNT17 IMPG2 DTX3 MAP1B PKIB NT5M TOMM7 CPA4 SLC8A1 UBN2 SYNDIG1 SHE FAM170A KLHDC10 ITGB1 HPDL RCSD1 ACTL8 ANKS1B DCAF4L2 PRDM11 NRG3 CFAP36 GNAQ ZNF354B ZC3H12D RCHY1 ZSCAN22 MICAL3 ZNF608 SHISA6 DOCK7 ANKHD1 SLC30A8 KREMEN1 SLC22A4 OXA1L GIMAP2 MAGI1 CACNA1C BACH2 ZHX2 PLPBP ARHGEF11 INAVA CWH43 CPNE4 CD2 FSTL4 OTULIN MROH2B C1orf174 GABRR2 ANOS1 HTR1E CAMTA1 LBR PTPRT GPHN BIN3 ANGPTL3 ZNF618 CTPS2 ATP1A1 RBL1 SUDS3 IFT70A PRDM2 ACMSD TMEM150C TAFA2 CDC7 SLC35A5 PCM1 CLRN1 MFSD1 RNF115 GRAMD2B PXN CDH13 CHI3L2 RASSF10 RGS8 SSTR1 CHST3 NDUFA5 ASCC3 PLSCR4 OR6S1 SLAMF7 MASP1 ELMOD1 FAM53C C20orf202 DMRTA2 KSR2 ADD1 OXR1 NOS1 CEMIP2 HTR1A SERPIND1 FERMT1 HEATR6 FBXW12 FOXD1 MAP3K1 SLC4A10 GNAL CPS1 TRPC6 SCG2 FRAT1 LAMB1 OR5D13 TACR1 CTLA4 TTC17 AFAP1L2 TREH TMPRSS12 PTN TMCO5A ANKFY1 RBMS3 NOL4 LHFPL1 SMAGP INSL6 WIPF1 TMX4 POU3F3 P2RY1 GCLM TEX2 MYO1D CD58 LYZL1 CAMK1D CCDC32 SLC12A2 IRAK2 EEIG2 CCDC88A GALNT18 MAGEC3 PROM1 OPA1 PTPRJ KCNS3 AMPH FAM9C ZYG11B WDR13 MYSM1 KCND2 EXOSC3 CASZ1 GOSR1 METTL18 RIT1 SAMTOR LINGO1 OASL HCN1 NUP210L SHROOM2 SLC1A1 LRPPRC PLEKHA6 CENPF SHISA3 TMEM14A TTC39B PITPNC1 CFAP126 ZBTB35 PDCD6IP PIR TUT7 CD247 ZDHHC11 CLIC5 TNS1 G3BP1 GABRA2 PLPP4 QSER1 CHST8 RIMS1 B4GALNT3 XKR4 LIPH NEK7 HDGFL1 LPIN1 HIF1A SLC16A2 CCDC112 VAV3 ASH1L PARN ARHGAP31 ME3 EPB41L1 ELL2 YLPM1 LCE2B TTLL7 ZSWIM8 SLC1A3 GDAP2 NPBWR1 SAXO6 RPS29 CLPB DTL GUCY1A2 SLC26A11 SLK LIFR TAB3 HIPK1 DENND10 CCL7 LVRN MROH9 COL5A2 UBR4 STK35 S100A10 PCYT1B HSD17B10 MAN2A1 OR5H14 BAALC F2RL2 TNNC1 EDIL3 STX11 BLK PTPRM ZNF106 MGST3 MRM3 CLXN CLEC14A DISC1 ETV5 NSUN3 DNASE2B MEP1A CLCA4 COPZ2 GIPC2 TDRD5 PTPRU CACNB3 GPR87 CD82 SCN11A COA1 CEP44 RPL10L XYLT1 USP24 LYZL4 OR5H1 C4BPA SV2C CLSTN2 ZNRF3 KCTD13 AGFG2 GYPC BHMT2 MCC WDR36 GPR12 TRHR METTL22 GNA14 ELP3 RSBN1L SMG7 SPATS2L CPQ ELMO1 WLS RFX7 RPS6KA2 PIK3R1 MAST4 HAO1 ULK2 SPATA17 SEC23IP PTCD2 ASB4 FGFR1 SPAG17 MED13 PAPPA2 ADAM23 ADGRD1 PDZK1 DIAPH2 ATG4C SLC7A14 DNAAF9 UGT2A3 EXOC4 RBPJ HTR4 MCF2 C1orf56 CMTM8 ZNF281 COL3A1 MAGI2 FGFR2 PRELID2 SOBP SOX9 NOG NBEA NRCAM AP2B1 NKX6-1 FAM181A CCDC138 DOCK10 PGR B3GNT5 DDX3X PEDS1-UBE2V1 PRKD1 PTCD3 WWTR1 CCDC13 PREX2 TIPARP FGD4 SORBS1 VGLL3 CEP55 RASD1 SCFD1 SLC4A8 SLC35F1 A4GNT ROCK2 EPHB4 SCHIP1 RNF7 SPAG16 CCDC91 RDH12 CWC15 GLRX3 PHF13 FAS GRID1 TBC1D7 KCNC3 E2F7 KCNF1 NSMCE2 UNC5D CCN2 KCNK3 ZNF706 FKTN SOX5 HLF TACO1 HIBADH MID1IP1 ADCY9 COX18 CXorf66 BICC1 CALB2 FAN1 COQ8B BMP4 C7orf33 KCNJ13 RUFY3 CCDC149 TNFRSF10D LMCD1 NFATC2 TRIM34 IRX4 SCMH1 HSPA12A FOXP2 ABCA10 BCAS1 FEM1C PSKH2 ZC3HAV1 C1QTNF3 SKA3 VOPP1 ESRRG HDAC8 ZFHX3 PARP8 YAF2 DYRK2 RBM41 MTAP TET2 CD55 TBX18 TYW5 EGFR ARL9 CNTNAP5 FAT3 QSOX1 DSCAML1 SLC9A2 IFT74 AGBL4 ZNF366 INSYN2B ARHGAP15 KIF5C BBS12 ARHGEF26 NPSR1 TMEM132C KNG1 CSGALNACT1 PPA2 STOX2 CDK6 C21orf91 SETMAR IL19 OTUD7B ODF1 MAP2K5 PDE1A VANGL2 HSD17B12 CREB5 SLC6A17 ZEB1 NAP1L5 FKBP9 MANBA OR6Y1 SAAL1 UTP20 SLC7A1 PER1 KCNQ3 EZH2 OSCP1 NFIA ACP3 ATP6V1D MSRA CCDC150 COPS3 PDS5B METAP1 IGFBP7 HTT PTGFR LRRC17 SEH1L SPHKAP NMUR2 ZBTB38 ERC2 EYA3 RAB3IP FOXN1 ZNF43 RPS6KC1 NMD3 H2AP GARIN4 MKLN1 TCF7L1 MAT2B DNAJC6 RAB32 GPC3 CTNNA2 USP47 KHDRBS2 TCERG1L HNRNPA2B1 BAGE PRSS12 SCN9A DGLUCY OR5M8 ADCY2 OPN4 PCDHA1 AP3M2 NDST4 SPEF2 ZDHHC17 CELF4 GABBR2 ZMAT4 DIRAS3 B9D1 PROM2 EIF3H CDH8 EIF3L ATP1B3 RAB12 ANXA4 ANO10 TOP3B ZZEF1 GON4L GRIN2A PTPN1 SLC38A2 EPB41L4A DIPK2B FBXL7 ATG7 SLC2A12 FGD6 ZNF438 GREB1L APOB TANK CACUL1 RPN2 CRACR2A ACCSL ABCB1 FAM78B LPP ASTN2 ADAM19 TTC32 SAMD4A NOAZFP RPE65 GRM1 RXRG RGS17 DTD2 LSM11 HUWE1 DDX56 B4GALT4 FCRL4 DEF6 IL1RAPL1 SEC16B LMOD1 LINGO2 MGMT EIF5 CDH23 DCTN3 GLI3 GUCA1C LRMDA SLC10A7 GCM1 ST6GALNAC5 VRK1 NPAP1 STMN2 PTPRA DNAJC10 ATP10A SMIM43 EXO1 PRIM2 CALCR SLC35F5 CBLN4 PDGFRA ARB2A SEC22C SGK3 TNS4 RMP64 SPTLC3 DENND1A ZSWIM2 CD46 NT5DC3 FSTL5 CYLD YTHDC1 THOC7 BUB3 TSPAN8 NFIB SERTAD2 UNC5A NRXN3 CLDN1 TNP1 RASSF5 MYO1B IFI44 HTRA1 TENM4 FBXO42 CAMSAP2 C1QL2 TMPRSS9 RNF169 CABIN1 LGR6 LIN28B DOCK5 ZNF800 PNPLA7 PENK HMGXB4 CAVIN4 CYP24A1 RNF144B DNHD1 SEC24D DNAH9 REPS2 FBXO9 NUF2 FOXG1 MMP2 NUDT17 NUDCD1 TAFA1 SUCLG2 RAB3GAP2 CHGB PTP4A1 PDE4B IFNAR1 CD302 CCN1 SLC16A9 DCUN1D1 TMEM9B COQ10B PPM1H KCNK9 GRIA4 CCDC185 MFAP3L ABHD12 NRSN1 HINT3 ROS1 MBD5 DENND2B OR1G1 TMEM87B SRRM4 DNMBP TOR1B MAOB REV3L GALNT2 BBS9 DDX20 FBXL13 CRB1 VPS8 SH3RF1 MDN1 RALB WT1 NAT2 MICU2 CNTN5 CCNY NR6A1 NIPBL LCNL1 SH3D19 PLS1 CMPK1 ADGRA3 EPHB1 TBX19 SMOC2 KLF3 PIPOX TCP11L1 ALCAM IL33 MAPKAPK2 PTCHD3 PDZD2 TNFRSF11B THSD4 MACROD2 PCNA MNDA RYR2 OR10R2 VASH2 RERE GNPNAT1 PRKX COL6A5 CNTNAP2 TBX15 RIN3 SLC20A1 BBLN MED27 ABTB3 PRKCH ARHGAP21 USP42 ZFP36L1 MTX3 PDE4DIP BIN2 SIPA1L2 MYO1A LEKR1 INSIG2 CTIF CHD1L ATF6 HSPB8 RASL11B CHN2 TTLL5 WDR70 NUAK2 FEZF1 CMTR2 GALNT14 SRSF8 RPGR GLIS1 EDARADD IL17F LYRM9 GRM7 AVPR1A DNM3 RBM15 SLC26A8 UIMC1 EIF4G3 MGAT4C SYT16 TRHDE PLBD1 INPP4A HMCN1 CAB39 SYNE1 TJP2 KCNN3 ADGRE3 MYLK4 SERTM1 EYA4 FBN1 LSAMP ANKRD6 BTBD19 DUOXA2 PAK1 PIGU SMPX C22orf31 GRID2 TGFBI SOCS5 SLC30A5 DDX51 CRIPT SPTLC2 ADAMTS3 FBXW8 GALNT3 OAT GARNL3 ZNF518A CIMIP1 GABRQ CHN1 SINHCAF RAC2 CD3E TMEM163 PTPDC1 RSU1 PCDH15 SLC9A4 WAPL IGSF1 ELOVL5 ZNF184 RIMS2 FAXC ANK3 OSR1 CRISPLD1 TAF1 THNSL1 KCNJ12 MMD CYFIP2 NRDC AVEN TEAD4 RUFY4 HECTD4 ACOXL MAP2K1 NLGN4X NEUROD1 PPP3CA PACSIN2 TIPE3 F5 VRTN TRAPPC9 RASGEF1B CHP2 FNDC7 SBSPON PLXNA2 ADGRV1 SNTG1 KCNK2 MYRIP FAT2 WNT5A CDH4 ABCB5 LTBP1 LTA4H BCL9 SLC22A3 NAF1 MLANA NIBAN1 LIPC RAB18 CCNA1 OSBP TRRAP NYAP2 SHROOM1 H1-6 FARSB TNFSF11 TNRC6C ARL15 ADAM10 PTPN21 HELZ SLC26A4 SCOC GSDME CALN1 HIVEP1 SOAT1 KCNH1 FSIP1 SLC22A12 LDB2 CKAP5 CEP43 PGRMC2 CALM2 ACP5 MYD88 TACSTD2 STMN4 TRIP12 STX18 ATG5 DCC ELF2 MUC16 CD276 POU4F3 ZNF638 JAG1 CLINT1 SLC24A3 EPHA5 GABRG3 TMEM74 CHD6 TTI1 RBM39 DUSP6 WWP1 ZFYVE9 KMT2C KIAA1549 FOXO1 GRIA2 VPS54 AKAP6 CIMAP3 ECI2 AR LELP1 BMP2 ECT2 ADAM22 HS3ST2 KIRREL1 ITGA11 GULP1 GRIK1 FAM178B THSD7B FOXN3 DLG2 SNX13 TXK SSBP2 CPEB2 SEMA6D DOCK1 WASF3 KIF23 SLC22A23 AOAH NMNAT3 ARMH3 RSPO2 SRR CACNB4 COL19A1 SPINK5 PGLYRP4 SYNPR APOH TMEM63C TRIM43B WARS2 TPTE TLE3 PRKN SLC35F3 GEN1 ARHGAP26 AMMECR1 ZNF3 SETBP1 NFKB1 TENM2 ROR2 CSTF2 SSTR4 ZNF507 SYNRG LGI2 AIG1 SYT10 SLC16A4 SALL1 FGGY NOS1AP TSPYL1 RETREG2 ALMS1 TICAM2 AIM2 AMPD3 RELN CDK13 IMMP2L CFAP77 ZNF14 SCML2 FRMD4A UBE2E2 GPD1L DMRT2 MKKS CACNA2D3 ZBED5 GAB1 AK5 EPN2 PIK3C2A TRAFD1 ZC3H4 PARP11 ZSCAN16 FBXO31 RIIAD1 NUMA1 TMEM132B DMD PLEKHA7 CYSTM1 BHLHE22 RAB11FIP5 SNX9 AFAP1 NLGN1 CFAP107 LAMC1 SLC41A1 PATJ NECTIN1 SYNE3 CCDC93 NRXN1 CBX4 KIF21A SUSD6 ENPP2 CPA6 RALY EXT2 HIVEP3 ARL3 TCEAL8 TSPAN33 FZD4 PLEKHG7 SULT1C3 UBXN2B KCNC2 SPTBN5 PAX6 AUH SAP130 SUFU MICAL2 FAF1 CCND3 LDHB SLC44A3 FHIT AMIGO2 HTR5A HOXB13 IKZF2 KSR1 PPFIA4 TES ACBD6 ERN2 SAXO1 ZNF148 DOCK11 TINAGL1 CLDN22 TMEM154 KRT71 PSMD5 CHI3L1 HYDIN PPEF2 IER3IP1 ADAMTS9 ILRUN PNOC DAB1 ITGA9 GLRX EFCAB7 SLC5A7 TRIM33 PEX10 DERA LRBA TMA7 ATXN3L SOX17 DNAH14 IPO8 MYB ASTN1 DGKI POU3F2 SYT1 DUSP16 TMEM266 ELAVL4 PRKCB MTNR1A SLC10A4 CRTAC1 FHIP1A WDR43 SLC6A11 SEMA5A SLC9A9 APCDD1L HELT PPP2R5A DNAH5 EXT1 REG4 TRIT1 PIP4K2B CTSC ADK LRFN5 SLC16A10 CNTN4 ARL4C ATXN10 P2RY14 TMX2 EDA2R MARK1 PARM1 PABIR1 AHI1 NAA25 PPM1L CPNE2 DBNDD2 DHX15 B3GALT2 NPFFR2 CHD7 SCN4B ZNF595 STK32A JAM2 SLC22A16 FGF10 MMP13 DOCK3 CCSER1 PIP4K2A TNFSF8 LRP1B WDPCP DNALI1 HTATIP2 MOCS1 VMP1 UBR3 RPH3A PRPF38A LY9 LUC7L2 MAGEB18 ATXN1 PDCD10 SLC6A15 DAP XPR1 TMEM215 SLC39A10 HIPK3 RGS2 RGS13 AMOT DLGAP1 DBR1 BMPR1B THBS1 RNASE10 GPR161 ENOSF1 UBE2G1 LRFN2 ERC1 ADAMTS16 DIP2B PPP6R3 TRIP4 ZNF639 PPM1K KCNK10 OR2A12 PIGH ACTR3B PLCB4 FOXP1 TEAD1 SLCO1C1 MAN2B2 SDC1 FMR1NB COL24A1 CDCA7L DNAH17 SLC44A5 MBNL1 CARMIL2 CMYA5 ELAC1 CT55 OLFM3 IL15 PPIP5K2 GPBP1 PBX1 IL23A COQ6 FAM120A DHRS2 CERS6 MYH7B PCBD2 IFIT1B OR9G1 BICDL1 PRKAB2 L2HGDH KCNMB1 NRP2 PTS TRAF3IP2 MAGEE2 RAPGEF2 TMEM114 GCFC2 CWC22 ETNK1 LAPTM5 CALCRL GDA ZNF568 FRAS1 PARD3B ARID5B EBF1 INPP4B UNC5C SHB CDK5RAP2 KDM6A PHACTR1 ADAT1 LHFPL3 GPR143 C3orf52 REC114 GNL2 FANCD2 GRPR BCL11A RPIA TOX3 MARCO EPHX2 BMP2K RIMS4 DPYD TM4SF4 RAD51B SLC25A13 TMEM144 KRT28 MEGF10 TMEM43 CABP5 ATG10 ZC3H14 ANO6 ZNF292 TP63 SUCO TLR5 HEY1 MYT1L ZNF81 VTI1A LRGUK ZNF92 LMO2 P2RY10 ZNF462 PAX2 SLC40A1 PISD LIMCH1 ARHGAP10 ATP13A3 CD34 TOP1 UBR5 PHF12 BRINP3 SLC38A4 DNAH11 STRA8 ZBBX RGPD4 SRGAP2 XXYLT1 OR10J5 BCAS3 PSMA5 NUP210 ASAP1 SSPN LYG2 VPS13C TPD52L1 BBS5 SMCO4 SDR16C5 TECTA SFXN1 IRAG1 SNTB1 NAMPT AQP2 MUC15 PCSK2 RESF1 S100A11 KCNB2 FMN2 YPEL2 RPL21 OSBPL3 FAM76B GPN3 ITGAE PPP1R14C RANBP17 PLXNA4 XRRA1 PROK2 FRMPD1 THBS4 GRHL2 TEX13A LGI1 CCDC102A ARHGEF3 TCEAL4 NKAIN2 DPP10 SLC25A21 CALM1 SNX2 PCDH7 SHC3 TEX11 AREL1 SPRR2G PHKB NEUROD4 DCAF6 SGMS1 SSBP1 IGSF21 LOXL1 CFAP52 ARMC3 ATF7IP COG2 OR56A1 UBL4B TOPAZ1 PLAGL1 CHRM2 ITPR1 GNAO1 PAX7 AOPEP AREG SQOR IRF2 TBL1XR1 DENND2C KCNMB3 TRPC5 MAPKAPK3 HOOK3 AHCYL2 UNC80 ARHGAP20 OR10V1 TBX5 BHLHE40 ANKFN1 GLIS3 HSD11B1 DCAF8L1 KMT2E EPDR1 ANKRD45 SHROOM3 TTC29 RRS1 DOCK8 FLNB IGF1 KIZ IGSF11 TMEM33 LRRC4 KCNMA1 URI1 GRIK4 KIF5B GCC1 LRRC8B PKHD1 FOXI2 SREK1 XCL2 KCNIP4 PDE4D BRINP2 PLA2G4A CPNE8 PRDX6 TCF21 SCIN RTL8B RSPO4 KAT6A LRRTM1 MID1 GNA15 TMOD3 MAGI3 SGMS2 ST6GALNAC3 DARS2 OGN S100A7 CNTN6 GFRA1 ARRDC3 PPP1R17 SDC3 DCDC2 PPP4R2 VSIG4 NTMT2 ADAMTS2 CHD9 RAB33B MAGEH1 FOS MTDH REG3A NFE2L3 SIX6 CACNA1E ATP13A5 PID1 CHCHD6 LRRC8A SPRR2F CGGBP1 SLC22A6 ZNF275 TTC7B GPRIN2 CNGA2 EGFLAM BET1 ELK1 KCNAB1 MET PLCXD2 TRPC7 CDH12 SGCA RRAGC DTNB MMP12 ICOS RAET1G MRGPRX2 GRIA3 CELF1 GANAB ZSCAN5B KCTD16 SERGEF ANGPT1 GATA6 FIGN CFAP58 SLC25A31 MAGEA4 CD1B PELI2 SPTY2D1 PRLHR GID4 SGK1 TMEM131 PAX3 NAP1L2 EFEMP1 RNF157 FAM9B CD109 GALNT13 TBCA ST8SIA4 KCNH8 TRPA1 FBXL17 CWC27 BTBD3 LRRC8D RPTN ZDHHC7 LHFPL2 DNAJC1 IL1B COMMD10 TRIM48 NCK2 ROCK1 CEP162 KIF20B PPP1R16B SYN3 STARD13 HMGA2 MYO3A AXIN2 CREB1 PDE10A PAPOLB TBPL1 CLEC4A KLHL38 CORO6 PDCD1LG2 COL28A1 TSPAN7 RGS4 ACTR6 NES PDYN HHAT MITF KIF13A THNSL2 MOB3C MAML2 INTS6L MTCL3 NUBPL NF2 MAP3K5 MYOZ2 VTCN1 RRP15 VAT1L GARIN2 RNF112 LRRN3 TIMP4 PFDN1 BDNF MDH1 ETV6 SLC25A36 DENND1B MTUS2 DYNC2H1 MEIS1 ZFHX4 MTURN GEMIN8 SLCO2B1 HACD2 PROX1 ATP8A2 THSD7A PTGS2 ANGPTL1 MRPL14 ADORA2B PCNX2 POTEB CYP7B1 CRCT1 DGKB CACNB2 KIF14 SPTLC1 SNRPE SHANK1 SH2D2A PRDM14 GPR101 WDR75 TRAM2 NID2 BEND7 FER1L6 CD40LG USH2A CDYL2 ETFRF1 PRRX1 BABAM2 ENDOD1 PFN2 LIX1 ZNF804A DKK2 ANKRD55 BCAR3 APTX ADAMDEC1 CLTA LRP6 ATP9A LIN7A DNAH12 AFF3 FAM234B ZCCHC12 PAK3 COX10 GFRA2 SNX27 SORCS3 PTCH2 CDYL CAPN8 STIM2 NEK11 CASK TBCK RYBP SOX6 MED10 ADAMTSL1 ROR1 RNF220 HECW2 TTN MGAT5 FAM167A FASLG DPT SUV39H1 GALNT7 RHOB OR6P1 BATF3 PKP1 RPA3 ABCA12 RREB1 MMADHC MMUT KIF9 RALGPS2 ETV3 ZNF518B PTPN14 JAKMIP1 TPRA1 C4orf50 CACNG7 NUP93 GABRA3 TEX14 CSTPP1 TMEM200C ATRNL1 MYO18B CELF2 SHH SH3PXD2A PYGO1 JAK2 GABRA1 RNGTT MBIP SPATA6 DCLK1 KCNC4 SH3RF3 SLIT3 LATS2 SLC24A2 AK3 RNF217 ZNF32 CAD ERN1 ANXA13 PARD3 IL12RB2 CARNMT1 BCKDHB DTWD2 USP2 TMEM158 TDRD7 CYP39A1 KCNK12 SRSF4 MKX COBL MAST2 IRS1 PRICKLE1 RDX CNTN1 ZNF716 DDX10 MEIS2 PPP2R2B NRK DCP1B GTF3C6 SRPX2 GADD45A PIP5K1B GPR156 MFSD6 LRIG3 SPIRE1 MRPL36 LRTM1 DDR2 RXRA ROBO2 CRHR2 CSDE1 MMP15 ANKIB1 POLA1 ATE1 APBB2 FZD8 C8orf34 SLC2A10 PPP1R3A ITPKB RIT2 RABGAP1L FBXO34 AKAP11 FAM133A DIPK2A NACA2 PDZK1IP1 NOVA1 COL4A6 LGALSL ZCCHC14 ACTN1 PTPRN2 MORN5 PRSS48 XDH OAZ2 NCOA1 PSD3 ACTC1 SGCD E2F6 LDLRAD3 SMG9 MEIG1 KDM1A NLK TANC1 LRP2 FILIP1 NHEJ1 ARMH4 GPATCH11 ST3GAL3 IRX6 FAM91A1 PPP1CB TMC2 ARTN COL6A3 RNF38 STAC SRD5A2 SLC12A6 BSN C1orf21 MAP10 TMEM177 ROBO1 G0S2 WNT10A NUFIP2 RP2 FGF12 PJA2 HSD17B6 FMNL3 ZNF718 C7 ODAPH LDHAL6A ATP1B1 IYD MIF4GD SIX3 KIF6 SASH1 ADGRG6 NXPH1 KIAA0319L BMPER KIAA1671 CTH NAALADL2 KCNH7 RFX4 HRH2 CYP4A11 SPATS2 PAAF1 UBR1 GPR155 KALRN SERPINA10 TLN2 AFG1L ILDR2 PXDNL PCDH19 LCE2D BLOC1S6 BZW1 ITGA6 CA10 CSMD1 VWA8 AZIN1 ABI3BP SLC39A11 OSBPL2 ZNF596 PADI1 HS6ST2 ATAD2B ABRA SNIP1 SLC25A46 SACK1F PLXDC2 MACROH2A2 PLAC1 CRH ALK ENOX1 PALLD SH3RF2 DGKG ZC3H12B KCNIP1 XPO7 EPC2 ZNF521 MGAM BRCA1 VEGFA SMARCA2 PRKRIP1 RIOX2 USP49 EDN1 ENOX2 PRPF18 HIVEP2 SVOP RGS1 BLCAP ACVR2A CYTH1 CYRIB FSTL1 TNFSF18 CPEB4 RAMP3 CNBD1 SFMBT2 NPY PIK3C2B C1orf87 ZNF384 LMX1A PRMT8 SARNP PLCG1 FAM241A KCTD8 ACTR3 CCSAP COL12A1 DUSP10 SLC25A4 C2orf76 RBM20 EPAS1 TMEM125 BMP5 GINS3 FHL1 FEM1B CTNNA3 NRIP1 SPINK6 STK32B ACP6 TNFSF9 MATCAP2 VCAN NELL1 MYH10 GRM8 EDN3 RBFOX1 DMBX1 HADH OR10P1 SH3KBP1 GALNTL6 SRGAP3 TMEM107 ZYG11A CADPS SNUPN ZNF280D C9 MLLT3 CEP120 TOM1L2 CCDC148 CCDC80 ICA1 SLC35C1 TMEM260 PALM2AKAP2 S100A7A WASHC5 ARL1 TNIK OXCT1 LACC1 JARID2 NRG1 NRN1 SP8 SKAP2 ETFA LRP1 C12orf42 NDRG1 GLRA2 PCLO RTL4 KANSL2 ATP2B2 C9orf43 ABCC1 UBE3B RNF144A LMOD3 BCAT1 AKIRIN2 EPHA6 GIMAP4 PRXL2C RFX8 MEGF11 BEND2 HRNR SLC4A4 DPH6 HEXA SHISA9 CES5A PCMT1 RNF216 SACK1A ADGRF5 CYP26C1 GPR39 ANXA5 LY86 TNR SFR1 MTERF1 PRICKLE2 RIN2 LRIG2 RBM15B RAD21L1 TAF7 C16orf82 TSPAN19 KCNA4 DNAJA4 GFPT1 NCKAP5 ABHD17B PTHLH ECHDC3 AGK MSR1 NLRC4 LYST PLCG2 BTBD16 TMEM92 CD48 KLF7 PITPNM3 HTR7 UTP18 GRIN2B METTL13 MARK3 LONP2 ARID1B GAB2 FUT8 PAPSS1 OR51G2 NALF2 UST KCND3 THRB NDFIP1 LPAR1 DAPK1 LRRC3B PHF20 GIMAP8 MCHR2 CHSY3 CMIP WDR64 AKR1E2 GLS SHCBP1 KIF3B RGS18 PPP2CA ERCC6L2 PHF21A COL25A1 AUTS2 PTPRC EMX2 LEMD3 SPINK7 SYTL5 NCKAP1 GGTLC1 CCDC171 GMFB FHL2 TANC2 NDUFAF6 DICER1 RABIF ACTG2 DLX6 CYYR1 MOSPD2 CEP20 GLDC CDC73 KIDINS220 TREM1 ZIM2 SNX10 SLC35B4 C2CD4B SPANXN3 SNRNP48 UGT2B10 SMYD2 KANK1 TMEM209 CACNA1D DPP6 C12orf75 ZBTB34 STC1 GNS NFASC AMOTL2 ZNF460 LCMT2 CADM2 PIWIL2 BAMBI BNC2 HTR2C SEPHS1 SKAP1 TENM1 PCDHB2 PPP4R1 SLC16A7 KCNE4 PDHX TMEM232 MTERF3 NKAIN3 KDM8 GRIA1 DPYS ADGRB3 PMCH SPATA18 TMTC2 CADM3 SPP2 GABRB3 ZNF536 ZBTB17 FGF1 FRY XKR9 ZNF157 SPTBN1 TMEM220 ICA1L OPTC TTC39C GAP43 LRRC1 GRB14 ARPP21 FNDC1 CD160 ATP5PF EPB41L2 RRAS2 PTPRD C10orf62 EMC2 RFX3 SPINK2 SNRPB SIAH1 TESPA1 TRERF1 HERC1 TRPC4 AGTR2 DBT CPSF2 GRM4 BANP SUPT6H PRRC2C
